Source: Rummagene, which extracts columns of genes from supplementary tables. Genes are given as human symbols even where the study used another organism, and not in the table's order.

Genes (26): FAT4, LRP1B, PIK3CB, EGFR, RB1, LZTR1, ATRX, IDH1, BCL11B, NF1, BRAF, CACNA1D, MAP3K1, TP53, PTEN, PIK3CA, CDKN2A, FGFR4, NRAS, DCAF12L2, BCOR, PTPN11, AXIN1, PIK3R1, TET1, STAG2
Column: 12859_2022_4788_MOESM3_ESM.xls-Sheet2-Unnamed_30
Caption: is considered to be the best trade-off between sensitivity and specificity. This list contains **3**  Additional file3. The known driver gene lists used in this work

Genes (8): RET, PTEN, TET2, NF1, ATRX, RB1, TP53, PIK3CA
Column: 12859_2022_4788_MOESM3_ESM.xls-Sheet2-Unnamed_31
Caption: is considered to be the best trade-off between sensitivity and specificity. This list contains **3**  Additional file3. The known driver gene lists used in this work

Genes (11): PTCH1, LATS2, NIN, TP53, SETD2, SRGAP3, PIK3CA, NF2, BAP1, NCOR1, SETDB1
Column: 12859_2022_4788_MOESM3_ESM.xls-Sheet2-Unnamed_32
Caption: is considered to be the best trade-off between sensitivity and specificity. This list contains **3**  Additional file3. The known driver gene lists used in this work

Genes (11): BCOR, VHL, SMARCA4, HRAS, ZFHX3, TP53, SF3B1, NRAS, CYLD, GTF2I, EIF1AX
Column: 12859_2022_4788_MOESM3_ESM.xls-Sheet2-Unnamed_33
Caption: is considered to be the best trade-off between sensitivity and specificity. This list contains **3**  Additional file3. The known driver gene lists used in this work

Genes (9): KIT, LRP1B, PIK3CA, KRAS, BIRC6, PTMA, NRAS, NOTCH1, FAT4
Column: 12859_2022_4788_MOESM3_ESM.xls-Sheet2-Unnamed_34
Caption: is considered to be the best trade-off between sensitivity and specificity. This list contains **3**  Additional file3. The known driver gene lists used in this work

Genes (9): FGFR1, KMT2C, HRAS, NF1, BIRC6, RET, SETBP1, EPAS1, RANBP2
Column: 12859_2022_4788_MOESM3_ESM.xls-Sheet2-Unnamed_35
Caption: is considered to be the best trade-off between sensitivity and specificity. This list contains **3**  Additional file3. The known driver gene lists used in this work

Genes (7): PTEN, CHD4, TP53, UBR5, CDKN1A, MTOR, TSC2
Column: 12859_2022_4788_MOESM3_ESM.xls-Sheet2-Unnamed_36
Caption: is considered to be the best trade-off between sensitivity and specificity. This list contains **3**  Additional file3. The known driver gene lists used in this work

Genes (30): PTEN, MYH4, TTN, CREBBP, VCAN, DLG2, TP53, LRP2, ERBB4, MAGI2, KMT2D, CACNA1A, COL6A3, MYH1, MYH7, RIMS2, COL1A2, MYH8, CACNA1E, RYR2, RIMS1, ANK2, FN1, SMARCA4, UNC5D, KALRN, DCC, APOB, MYH2, MAGI1
Column: 12859_2022_4788_MOESM1_ESM.docx-0-Genes
Caption: other mutated genes in cancer. This hypothesis has already been proposed in some studies [**1**]  Additional file1. Figure S1: Boxplot comparing the degrees of known driver and the other genes in induced subnetwork. Figure S2: Prediction performance of DriverRWH based on the reference driver set in HumanNet of LUSC. Figure S3: The KEGG pathway enrichment analysis for the candidate driver genes of LUSC. Figure S4: Prediction performance of DriverRWH based on the reference driver set in HumanNet of BRCA. Figure S5: The KEGG pathway enrichment analysis for the candidate driver genes of BRCA. Figure S6: Prediction performance of DriverRWH based on the reference driver set in HumanNet of UCEC. Figure S7: The KEGG pathway enrichment analysis for the candidate driver genes of UCEC. Figure S8: Robustness of DriverRWH in HumanNet. Table S1: Cociter mining analysis of top 30 LUSC candidate driver genes identified by DriverRWH (HumanNet). Table S2: Cociter mining analysis of top 30 BRCA candidate driver genes identified by DriverRWH (HumanNet). Table S3: Cociter mining analysis of top 30 UCEC candidate driver genes identified by DriverRWH (HumanNet)

Genes (30): APOB, PRKDC, SMARCA4, CREBBP, PIK3CA, MAGI1, LRP2, MYH9, AKT1, GATA3, CACNA1B, RYR2, RB1, KMT2D, CACNA1E, TTN, HUWE1, DLG1, CACNA1A, CASK, AHCTF1, BRCA1, PTEN, SPEN, TP53, ERBB2, MAGI2, PPM1E, CDH1, EGFR
Column: 12859_2022_4788_MOESM1_ESM.docx-1-Genes

Genes (30): PIK3CA, MAGI3, MAGI1, GLI3, KMT2D, SMC1A, DLG2, SMARCA2, MAGI2, DLG1, MKI67, TP53, TRIO, EP300, KALRN, PTEN, CAD, PIK3R1, SMARCA4, POLR2A, NEMF, CTNNB1, TTN, DROSHA, HSP90AB1, DICER1, SMC4, DLG4, NSUN2, KRAS
Column: 12859_2022_4788_MOESM1_ESM.docx-2-Genes

Genes (200): TPK1, F5, FYN, POLR2B, HUWE1, CNTNAP2, ATM, EPHB1, CACNA1B, ACTN2, HDAC9, DLG1, LRP1B, NOTCH2, CDKN2A, TRRAP, RGS7, TP53, GRM3, PIK3CG, FLNA, ITGB2, ATAD2, ZNF208, CTNNA2, EPHB6, UNC79, CDH18, NAV3, CACNA2D4, SYNE1, UTP20, KCNT2, SMARCA4, SORCS3, CUBN, NID2, SLIT2, FAT1, UNC5D, ROCK1, NRK, EPHB3, SCNN1G, MYO7B, RYR1, NFE2L2, EIF4G1, VCAN, PIK3CA, KCNH5, CSF1R, CD163, LRP2, ARID2, OBSCN, DNAH5, CACNA1A, EPHA5, MACF1, COL12A1, FBN1, NOTCH1, SLC8A3, PKHD1, RPL10L, HSPG2, CADPS2, SMARCA2, PTEN, ANK2, CPS1, SMC6, KCNH7, LAMA5, AHCTF1, ACACB, KDR, MYH3, XRN1, GLI3, HSP90AA1, SPTA1, GLI2, IMPDH1, MAGI2, NF1, SMC1B, CTNND2, ROBO3, POSTN, FN1, KMT2D, MYH6, KRAS, POLR2A, EBF1, ACTA1, COL3A1, PTPRD, MNDA, MAGI3, ITPR3, APOB, CENPF, MYH7, MAGI1, ATR, CYBB, ANK3, UNC5C, DLG2, ABCB1, CACNA1E, MPP4, DMD, ERBB4, ROBO1, INSRR, DCC, APBA2, RIMS2, EPB41L3, KIT, EP300, CAD, NSUN2, DROSHA, MYH2, MYLK, COL1A2, MYH4, DYNC1H1, MYH13, RYR3, MYH1, ITGA8, TTN, PPM1B, RB1, CREBBP, EGFR, KCNH1, SCN2A, SMC4, PTPRC, EPHA7, GPR158, COL6A3, COL4A2, PRKCB, MKI67, ROS1, A2M, MXRA5, NEB, RYR2, DOCK2, OTOF, TOP2A, EPHA3, LRP1, HRAS, ZFHX3, KALRN, EPRS1, CFTR, SMAD4, GLI1, ITPR1, SLIT3, TRIO, CRB1, PLEC, RIMS1, CACNA1S, SVEP1, TAF1L, TAF1, INSR, THBS2, CACNA1C, DST, ATN1, ACTC1, MYH8, NUP205, PPFIA2, TPR, NEMF, PRKCG, ITPR2, NOP2, NCKAP1L, HSPA8, UBR5, DICER1, SORCS1, MDN1, HSP90AB1
Column: 12859_2022_4788_MOESM4_ESM.xls-LUSC-Unnamed_1
Caption: analysis and literature mining analysis. Firstly, we implemented six prioritizing methods, MutsigCV [8], DawnRank [1**4**]  Additional file4. The top 200 candidate driver genes predicted by DriverRWH, MutsigCV, Gravity, OncodriveFML, Dawnrank, Subdyquency, : and MinNetRank for three cancer types (LUSC, BRCA, UCEC)

Genes (200): ABL2, EPHA8, LDB2, EXO1, ATP10B, ASPM, MYOCD, ROS1, LRRK2, UBC, SLC44A5, FGFR2, OVCH1, PDE1C, CDH19, ROBO4, KLB, PIKFYVE, TXNDC16, NXF3, TLR4, CAD, EDNRB, EPHB3, TMEM132D, PCSK2, NFKB1, TROAP, KDR, JAK2, RASAL1, CD5L, PTPRZ1, TNS1, ATP1A2, PTPRT, COL4A3, ERBB4, USH1C, MARCO, RP1, HSPA6, EPHA6, GPC5, GPM6A, ALB, CPS1, TJP1, PCDH15, CENPF, NOTCH1, ABCB1, DLC1, SCN1A, C6, RUNX1T1, FHL5, KCNT2, CACNA1A, TYK2, EPHA3, CDC42BPB, DNAJC6, RASGRF1, CFTR, CENPE, MKI67, ABCA12, FYN, HECW1, ABCB5, ATP10A, MTOR, F8, LRP2, COL11A1, FAT2, SCUBE1, ITGA2, PREX2, BTK, RANBP2, ATP4A, RYR1, SLC8A3, FN1, MYO3A, DNAH8, PRKCG, PRKCB, E2F7, SLIT2, FLT4, DPYD, SLIT3, DLG1, EPHA5, RGS22, RET, INSRR, PTPRN2, ZBTB16, PTEN, IQGAP3, PIK3CB, KIT, INSR, PASK, ABCB11, MYH2, OASL, SHOX2, NOS2, DSP, C7, ACACB, EPHA10, PRDM10, SLC4A4, LEPR, RELN, ABCC8, PIK3CG, CPAMD8, ERN2, COL4A4, PKHD1L1, TP53, KIF14, DSG1, GAK, SLC6A3, COL6A6, FLT1, KCNA4, TNXB, PIK3CA, SLC5A8, PDILT, TEK, PDK4, CDCA2, EPHA2, IGSF9, EPHB1, ESPL1, ABI3BP, MMRN1, FAT4, ADCY10, ZAP70, DNAJC10, EPHA4, NLRP12, MYO6, COLEC12, VWF, ABCB4, GRIA1, POTEE, HECW2, SMG1, PRKDC, OAS3, DMBT1, CNTN6, TIE1, ADCY8, POLQ, GGTLC1, SLC7A2, EGFR, SCN7A, VEPH1, MGAM, TRHDE, NOS1, ABCA8, PTPRB, ABCA13, SYNE1, ABCA4, PDGFRA, USP28, CYP26B1, TTK, ATP8B4, EPHA7, ABCA1, C8B, WDR72, CACNG3, FLT3, CHRM2, EPHB2, ITGA8, DPP6, SHANK1, F11, CTNND2
Column: 12859_2022_4788_MOESM4_ESM.xls-LUSC-Unnamed_2

Genes (199): RP1, CASS4, HGF, ARHGAP31, DMBT1, ABCA8, EDNRB, DLGAP5, PRX, APOB, CIP2A, ADCY8, KIF2C, BRCA1, SUSD2, EBF1, TNR, CPAMD8, TRPC3, E2F7, CLIC5, DSP, MYOCD, COL11A1, NUP98, TLR4, TNXB, HECW2, AFF3, RASAL1, NOP2, POLA1, CHRDL1, C8B, FGA, PTPRB, NLRP12, ABCA9, MYO7B, CD5L, AQP4, MCM5, TNS1, CNTN6, SLC6A4, LRRK2, ABCA6, MMRN1, FOXM1, ROBO4, PKP2, PGR, DNAH7, COL4A4, PKHD1L1, RAD21, GRIK2, SLIT3, FHL5, CHEK1, CDH19, SLC6A15, MYH1, OVCH1, INMT, HSPA8, LEPR, TRIM58, ESPL1, SLC4A4, KLB, RXFP1, AGBL1, DPP6, SLC44A5, SCN7A, DSCAML1, SMARCA4, CFTR, SNRNP200, CLCA2, MYH2, SCUBE1, POLE, SVEP1, DLC1, GRIA1, GGTLC1, ENAM, COL4A5, COLEC12, F11, GPC5, NTRK3, EPHA7, PCSK2, SELP, CHRM2, RYR2, EIF4G1, F5, CDKN2A, MCM4, NPR1, GPA33, C6, DNAH9, CGNL1, CCDC85A, SLC8A3, PEG3, ASPM, ACSS3, C7, MARCO, ADAMTSL3, MPHOSPH10, MKI67, ADRA1A, CPB2, ARHGAP6, ATP1A2, EXO1, PREX2, RGS22, VWF, SYNE1, CENPE, GDF10, TTK, COL3A1, PCDH15, ITGA8, ABCA12, RPL10L, F10, DDX18, GPM6A, VEPH1, ERBB4, GLI3, CDCA2, DEPDC1B, KCNA4, COL1A1, TRHDE, KIF14, PZP, ITIH5, EGFR, TROAP, ATP10A, KIF23, PTEN, HOXC10, BMPER, SLIT2, TEK, ECE2, IQGAP3, MCM2, CHIA, DNAH10, KDR, CENPF, SCN1A, WDR72, NCKAP5, COL4A3, ADAMTS8, TP63, MCM6, PRG4, DENND2A, RB1, CACNA2D2, POLR2A, A2M, IGSF9, SACK1B, ABCA13, ANGPT4, ABI3BP, COL1A2, HSPG2, TNC, RASGRF1, LRP2, PTPRZ1, SHOX2, FAT4, TIE1, KCNT2, KIF4A, LDB2, POLQ, PDE1C, FAT2, CTNND2
Column: 12859_2022_4788_MOESM4_ESM.xls-LUSC-Unnamed_3

Genes (200): HERC1, TRRAP, ROS1, MYO3A, RYR1, PIK3CB, EPHA6, KCNH1, TLR4, CFTR, PTPRH, EPHA5, EP300, OPCML, ABCB5, KIFC2, MASP1, PGR, SERPINA5, FLT4, PIKFYVE, MYH7, ARHGAP35, POSTN, CTNND2, ABCB11, CNR1, NLRP3, KIF2B, RASA1, TNN, ABCA4, NLRP12, KIF1A, EPHA10, ITGA2, ZBTB20, TENM1, AKAP6, OSBPL7, GLB1L2, CALN1, ABCC8, ARFGEF1, USP28, TP53, ITGAX, KIT, PIK3CG, SMG1, NF1, TRO, RUNX1T1, FLT1, PTPRM, PASK, SLITRK1, PDE10A, FLNA, KDR, PNLIP, EPHA7, ADCY10, NDN, CFH, KIF26B, SLC5A8, HDAC9, CAD, TRPC3, NOS1, MTOR, VASP, EPHB1, ABCB1, FRYL, INSRR, PIK3CA, GCC2, HGF, TRPC5, TTC17, DICER1, POTEE, CACNA1A, LDLR, LRRIQ3, LRRC7, NCOA6, DDX41, PDK4, EIF4G1, PTPRB, CREBBP, VWF, UNC5A, KCNMA1, ERBB4, RALA, RYR2, ITGA4, PTPRK, PKD1, PTPRR, RANBP2, CNTN3, BTK, PLXNA2, LCT, MXRA5, OSBPL6, SELP, PDE11A, NUP205, PTPRF, UBR5, NCAN, VPS13A, ADCY2, ABCC11, HACE1, CALCR, SLC4A10, ZEB1, DMXL1, FKBP4, PTPRN2, TGM3, EPHA3, FAP, CR1, SCN11A, ARF5, PRKG1, FLNC, ATR, SLC4A3, TRPV5, LRP1, SHH, ACACB, MCF2L2, HRAS, CKAP5, MYO18B, MYH15, NHS, KALRN, EPHA8, RBM45, GABRG1, PTEN, PTPRZ1, PRKDC, PTPRT, USH1C, ACAN, MMRN1, RPAP3, EPHB2, LRRTM3, SETBP1, HYDIN, MMP9, MYO10, HERC2, ARHGAP36, PTPN13, FLT3, NSD1, DEPDC1B, PTPRO, ABCB4, VEPH1, LRFN5, PDILT, PIK3C2B, ABCC9, DNAH8, NCOA2, MTR, FIGN, PROS1, NOTCH1, LRRIQ1, ADAMTS16, ITGB1, SLIT2, OTOF, NINL, PDGFRA, INSR, ATP10A, MACF1, MYH2, ABCC12, SLIT1, RET, SCN2A, DDX60L
Column: 12859_2022_4788_MOESM4_ESM.xls-LUSC-Unnamed_4

Genes (200): MSH6, PLCG2, MASP1, FLNC, TYW1, AK5, IGF2R, EGF, VLDLR, FGA, KLF5, SSRP1, CHD2, PRKDC, TP53, MMP9, PDK4, TIAM1, ELMO1, GK2, RPS11, COPB1, PRRC2A, VCAN, PAPPA, HSPA8, CNOT1, APC, PLRG1, FN1, KALRN, NOTCH3, MPO, POLE, RPL4, PTEN, PABPC1, HK3, ATR, SNRNP200, SRRM2, BGN, ETV7, LIG4, BRCA1, INSR, ZNF600, ADARB2, RPL23A, IGSF1, STAG2, CFTR, ADAM22, IQGAP1, CASK, ARNT, NFE2, CHD3, ITGA5, IMPDH1, CTNNA2, COPA, SEMA3A, MYO6, PGK2, COL5A2, RPL30, MAP1A, PEX5L, PARD3B, EEF1A1, NCKAP1, HSP90AB1, RAC1, TRPS1, DHX15, COL3A1, XRN1, EPHA8, RPL10L, ACTB, DDR2, PRRC2C, APBA2, RPL7A, L1CAM, ATP2C1, KCNH1, APOA4, NOTCH2, NOTCH1, POU2F1, EIF3A, RPL7, RB1, PLG, RIMS1, PRPF19, MYH7, CDKN2A, JAG2, RET, EIF4G1, COL4A1, GPC5, RBBP6, RNF213, EIF3D, SETD2, RPL10, RYR2, KAT6A, SLC4A3, PCF11, MECOM, TKTL2, MMP2, PGR, ZFP64, TUBA3C, MAP2, NUP153, DNAJC13, FBN1, AMY2B, WDR33, KCNT2, SORCS1, FLI1, MPHOSPH10, EPHB1, EIF4G3, XRCC5, CAD, COL4A5, RANBP2, SPARC, LRP2, FMR1, SUPT16H, PIK3CA, VWF, PHEX, PABPC3, SMARCC1, POLA1, COL4A2, A2M, F5, SMG1, IQGAP3, KIF5A, COL4A6, TBL1XR1, LDLR, SF3A1, ARID4A, HSPA6, DSC1, TRIO, DSG1, APOB, BCHE, EEF1A2, COL4A4, SF3B1, LAMA3, DLG1, RPL5, EPAS1, FYN, TLN2, POLR2B, DCC, ATP2B1, MTOR, NR1I2, PRPF6, PGAM2, ORC5, EBF1, ROCK1, CBLB, COL6A3, TRRAP, TNXB, SPEF2, COL1A1, SIN3A, AKT1, THBS2, OTX2, SUPT6H, SLC28A1, RPL6, UPF1, BRAF, EPS8, COL1A2, SMARCA4
Column: 12859_2022_4788_MOESM4_ESM.xls-LUSC-Unnamed_5

Genes (200): ESR2, INSR, KRAS, FLT1, ENO1, ISG15, EPHA6, EPHA2, CTNNB1, DECR1, HSPA2, GSK3B, TJP1, PPP2CA, PTK7, CX3CL1, PDILT, ERBB4, PDIA3, HSPA1A, OAS2, HSPA8, HSPB6, P4HB, MAPK14, ELAVL1, DNM1, DLG1, PRKX, PTEN, OAS1, TRAPPC6A, EPHB1, CD8A, M6PR, HRAS, GFM1, NSF, NOS3, CDC42, FYN, USP28, RPAP3, TP53, TRIB1, IFRD1, ABL2, PIKFYVE, FGFR1, OSBPL7, ALB, INSRR, LRRC23, IGF1R, JAK2, BAIAP2L1, MAPK1, VCP, HSP90AB1, OASL, KIT, KDR, MTOR, UBB, MAPK12, IRAK3, ESR1, RHOQ, CAD, MOS, RRAS, EGFR, INS, TXNDC9, HSPH1, SEC61A1, ACACB, EPHA1, PPP2CB, TXN, PPP3CA, EPHB2, DNAJC10, PIM1, GLI3, CFTR, FLT4, HS3ST1, DNM1L, HSD17B6, PBK, ERN2, FGF2, EGR1, SEMA3F, EPHB3, PDK4, GOLPH3, SKAP2, FGFR2, EFL1, JUN, YES1, RIPK4, EPHA3, PDIA6, DVL2, GAPDH, CD4, SLC2A4, EPHA5, EPHA4, TSPO, ZAP70, IRAK2, FURIN, RPS6KB1, PRDM10, BAG3, RAB11A, PRSS21, FGFRL1, FOS, NDUFAB1, EPS8, ARF1, PKDCC, RAC1, FUCA2, GRB2, BCL2, NOTCH1, AKT1, HSPA5, ZFAND4, RHOA, RALA, ARF5, DNM2, TIE1, YBX2, RHO, NDUFAF7, CREM, PRDX3, LCK, LYN, MYO6, PLEK, OAS3, RPUSD1, UBC, PXN, MYOD1, HSPA4, ESRRA, CTSS, EPHA7, PRKAA2, EPHB4, HEXA, ERN1, SPNS1, DNAH8, RET, MET, EPHA8, POTEJ, USH1C, HSP90AA1, UBL4A, PDGFRB, HSPA6, RAC3, TSR3, SLC7A2, F2, STK11, HSPA9, ACTB, ERBB2, CDH1, GAK, UBL4B, TYRO3, CYP26B1, FKBP4, APP, UBD, CYP51A1, PASK, NFKB1, TEK, EPHA10, GNAS, CREB1, HOXA11, CACNG3, RAP2A, PCNA
Column: 12859_2022_4788_MOESM4_ESM.xls-LUSC-Unnamed_6

Genes (200): MCM2, H4C11, MRTO4, RPL38, POLR2C, POLR2A, H4C8, RPS4Y1, CSTF3, STX1A, BRCA1, SAE1, RPL35A, DDX10, RPL5, TP53, RPL36, KRR1, RPL10, EBNA1BP2, H4C13, IMPDH1, RPL7, CACNA1A, NOP2, SNRNP70, DHX37, UTP4, HSP90AA1, MSH2, RPS4X, PABPC1, SNRNP200, RPL27, PRPF8, RPS8, PCNA, CCNB2, EEF1A1, DDX56, RPL27A, RCN2, RPL17, DNAJB1, RPS2, RPL9, EEF2, SNRPD3, CHEK2, RPL18A, HSPA5, SSRP1, MSH6, FTSJ3, PPAN, H4C16, FBL, RPL31, UBE2I, DDX18, RPS15, PUM3, RPL13, UBA2, DCC, HIF1A, RPS5, RPL10A, CDK1, TBL3, UBE2L6, HSP90AB1, NOL10, DDX24, RPL13A, H4C9, RPS6, PSMC1, PSMD12, RPA1, PABPC3, GAPDH, PSMA6, RPS24, RPL29, NOP58, RPS26, ARNT, RPS15A, RPL3, RPL15, UBA52, RBM28, RPS14, RPL34, RAN, RPL26, TP53BP1, RPL11, PLK1, BOP1, RPSA, RPS13, PSMC6, UBE3A, EPAS1, NIFK, RPL23, HSPA8, H4C4, MCM3, RPLP0, GRB2, TTN, TGFBR1, UTP14A, RPS17, RPS23, PSMD8, CDK2, PRPF19, ASF1A, UFD1, RPL14, H4C14, ENAH, EGFR, H4C2, ALYREF, KRAS, EIF4A1, H4C5, GNL3, H4C3, RPL12, CDC20, MPHOSPH10, CDC45, H4C12, RPL24, PSMD2, ATP5F1B, SUMO1, DKC1, RYR2, RPL7A, PITX2, RPS3, BYSL, SNRPD1, DHX15, H4C1, RPL6, RPS16, BRIX1, CDC6, RPL19, NAT10, ATM, SNRPD2, UNC5B, RANGAP1, NTN1, RPL23A, DDX27, RPS3A, IGF1R, PABPC4, RPS27A, NOC2L, GTPBP4, PSMA4, EBF1, WAS, RPS9, PSMB3, RPS11, SF3B1, LSM2, RPS18, GAD1, PCF11, RPL4, NOP56, PSMB1, RPS25, RPS20, RAD51, RPLP2, RPL8, RPL18, H4C6, RPL30, PRPF6, DIMT1, RPS7, PES1, PRPF4, TBP, RPF2
Column: 12859_2022_4788_MOESM4_ESM.xls-LUSC-Unnamed_7

Genes (200): VWF, USH2A, ARID1A, SORCS3, PXDNL, KDR, LAMA4, CPS1, PKHD1L1, CNTNAP5, HRNR, COL7A1, DOCK10, TDRD5, DYNC1H1, MUC6, TP53, RYR2, ZNF804A, CSMD1, MCF2L2, OR4M1, SPHKAP, HYDIN, FMN2, ADAM18, RELN, FBXW7, ZFHX4, ROS1, COL22A1, KCNT2, CNGB3, ZNF208, PPFIA2, DNAH8, LEPR, HMCN1, BLTP1, MYH1, MDGA2, ALMS1, RIMS2, FAT2, RYR1, COL11A1, PCLO, NALCN, EYS, SLC24A4, ZBBX, CDH12, PAPPA2, ASTN2, ADGRL4, SLC17A8, DMD, PDE4DIP, KEAP1, ZNF236, ADAM2, XIRP2, MACF1, ABCB5, MMP16, SORCS1, ADGRG4, DNAH10, MDN1, UTRN, NFE2L2, ATP13A4, LYST, ALPK2, PIK3CA, FAT4, VPS13D, CDKN2A, RB1, OR2G6, FAT1, CSMD2, ADGRV1, TMEM132D, GPR158, PCDH15, CDH18, ZNF479, ZNF804B, SYNE1, SI, SPTA1, TAF1L, KIAA1549, NRXN1, LRP1B, CDH10, NLRP13, ANK2, EPHA6, GALNT13, PLXNA4, GOLGA3, CNKSR2, MYCBP2, FBN3, PREX2, SCN1A, MYH8, PEG3, THSD7B, FLG, COL19A1, TRIOBP, SLITRK3, TMPRSS15, MUC16, CUL3, LCT, CNTNAP4, CSMD3, MUC5B, BIRC6, CACNA2D1, PTPRT, SLCO1B1, PKHD1, ZNF536, COL24A1, GOLGB1, LAMA2, NAV3, DNAH5, NCOA2, MYH4, CACNA1E, RYR3, NSD3, KLHL1, TTN, LRRK2, ABCA13, DCDC1, UNC13C, TNR, MYH2, PPFIA1, NRK, DPP10, HCN1, ANKRD30A, PTEN, ADGRB3, EPB41L3, MUC17, TPTE, ZEB2, DNAH11, APOB, CTNNA2, CLSTN2, DPPA4, DNAH7, LRRC4C, OR5L2, NEB, C6, TRPA1, FAM135B, TPR, VPS13B, LRRC7, FAM47A, EPHA5, TRIM58, STAB2, CRB1, CUBN, HERC2, CHD7, SLIT2, LRP2, MAGEC1, ABCC12, ADAMTS12, PPP1R3A, RP1, ADAMTS20, NOTCH1, LRFN5, PCDH11X, CDH8, NF1, CNTNAP2, AHNAK, SYNE2, DNAH9, LTBP1, FBN2, WDR17
Column: 12859_2022_4788_MOESM4_ESM.xls-LUSC-Unnamed_8

Genes (196): PRDM12, ZNF414, CDKN2A, ADGRB3, CLGN, PGM1, DNAAF1, HERC1, ANGPTL3, IL7, OR8B8, ANP32B, NEK9, FUBP1, PTEN, MYO1F, RNF186, COL7A1, MAPT, ZNF703, CSMD3, DAO, GNE, ABCC12, PTPDC1, STK16, HOMER3, MSC, RND3, GPC3, CIRBP, RNF126, NR1H2, PPP4R1, LMOD1, ARL1, NUDT11, DHTKD1, NOTCH1, OSBPL5, RANGAP1, DACT1, ZNF527, ABI3BP, NMI, LRSAM1, OR5C1, ANAPC5, SCN11A, OR5AS1, CLDN22, MSL3, PTPN13, PIK3CA, MAZ, RORB, OR4D1, GLT6D1, TMEM14C, CORO7, CA3, ZNF549, OR4M1, PPP3CC, APOBEC2, CLASP2, KIF5A, LYPLA1, PFKL, PAGE1, LPAR2, TP53BP1, TPRX1, CFL1, WDR1, KMT2D, ZBTB18, NFE2L2, AIM2, PRKCE, AMOT, ZNF160, ARID1A, CPEB2, DUSP9, ABAT, MUC20, CLSTN2, TMED2, C5AR1, RBM17, NCOA2, PDK2, C2orf76, RACGAP1, TRIM9, LIMS2, BRCC3, TACR1, RB1, CPB2, GTF2F1, PACRGL, DHPS, SYNGR4, HLA-A, FABP12, IRX6, STX7, GLIS2, ELL3, NPSR1, H3C8, NFYB, REG3G, PIK3R3, CELF6, TNPO2, HTRA3, ATG14, TRMT10C, NELFA, SERAC1, AVPR1B, SPOP, WRAP73, YARS1, BABAM2, RGMA, ACSBG2, ADAMTSL3, GPR174, GMPPA, NFAT5, ALMS1, CNN3, ZNF830, GPR141, MAML2, IFI44L, APLNR, DPPA4, BCL2L15, TUBB, MROH2B, JRKL, STAR, ATP2C2, INTS4, EXO5, ATP6V1H, TINAGL1, STK11, FAM209A, PALD1, IGDCC3, KCTD3, FAT1, VSNL1, DACH1, DSPP, ZSCAN20, FAM50A, PRDM13, HNRNPA3, RASA1, GTF2H4, KEAP1, TP53, ZNF710, ATP13A4, PGC, SETD2, TMEM131, AGTRAP, CFAP54, SHROOM2, EMILIN1, SPATA6, TMEM207, RHOBTB2, OPA3, EPHA10, ATAD5, SPCS1, CAPN5, RGPD1, PHF12, TMPRSS7, OXSR1, VWC2, NSRP1, SIRPA, GRPEL2, EXOSC5, AQP10
Column: 12859_2022_4788_MOESM4_ESM.xls-LUSC-Unnamed_9; 12859_2022_4788_MOESM4_ESM.xls-UCEC-OncodriveFML

Genes (200): HSPA8, DNAJC14, NCOR2, EP300, CD247, IKBIP, NUMA1, NID2, C3, SRRM2, ELOC, NEDD8, MMP16, FARP1, MYH9, ZAP70, SNRPG, SUMO1, COL1A2, MASTL, APC, TNPO2, DNAJC13, CHD4, COL11A1, SFPQ, COIL, NABP1, IQGAP3, DCAKD, ZBTB40, LCLAT1, SNRPD2, CDKAL1, MTR, GLYR1, COL5A2, HCN3, COL4A1, FBLN2, SKA1, SUMO2, FGD1, ITGB1, SIRT7, NSMCE2, THBS1, COL5A3, ALYREF, EFR3A, TCF3, GON4L, HCFC1, DOCK2, ERICH1, PPP1CC, SRSF1, BRCA1, EEF1A1, VEZF1, CALM2, NFAT5, YWHAZ, NONO, BTK, FCRL3, ATP2B2, PTPN6, COL4A2, FAM114A2, RPS7, KPNA2, COL1A1, MTMR4, PLBD2, TSNAX, MYADM, HSPG2, TPR, BRWD3, GLRX3, VIM, SENP5, SENP1, SCAF4, LCP2, GGH, CD5, LTBP2, FAM110B, MACF1, SGPP1, PCLAF, PARP1, CSRNP1, DIDO1, PRRC2C, DLG2, SKP1, PLEC, PIAS4, UHRF1, UBAP2L, MSANTD4, SAFB, SON, HNRNPC, HERC2, ZEB2, RPS10, MTTP, ELAVL1, INPP4B, SP1, COL6A3, PRDX4, TROAP, HNRNPA1, AHNAK, SMG7, LCK, COL5A1, RELN, WIPF1, SPARC, IL2RG, FHIP2A, PRG4, WAS, DYNC1H1, MDC1, BOD1L1, ARHGAP19, ICE2, MAP2K7, ZFHX3, PPP1CA, SPTAN1, PRKDC, RPS8, RALGAPB, MMP2, DLG4, COPS5, TMEM97, HDAC2, YWHAQ, KHSRP, CHTOP, ISOC1, MRPL15, CSMD2, SFXN3, POLR2A, SYNE1, THBS2, CHD2, FYN, IQCB1, MRPL32, SIPA1L3, HDAC7, SF3A2, RAVER1, HSP90AA1, CTBS, RBMX, PDCL3, TMEM59, FEM1A, MDN1, HNRNPUL2, ABL1, PSMA4, SPTBN1, REXO1, TRUB1, PTDSS1, ZBTB4, GHITM, DUSP5, SMARCC2, RPRD2, JADE3, YWHAE, XXYLT1, FN1, ZMYM1, DDR2, SMARCC1, PTPRC, LIPA, VAV1, MRPL11, MN1, TFAP4, SNRPE, EWSR1, RANBP3, H2AZ2
Column: 12859_2022_4788_MOESM4_ESM.xls-LUSC-Unnamed_10

Genes (200): TNS1, JAK3, PEG3, NF1, RYR1, ALB, USH2A, FN1, CHD9, OBSCN, IARS1, ACTN2, EHMT1, XRN1, SPEG, MYH9, CASK, FASN, SRCAP, XPO5, MDN1, HERC1, MACF1, MYH8, TRRAP, CTCF, DMD, FLG, ATRX, ASH1L, USP9X, RANBP2, RHOA, CFTR, EPHA5, PIK3CA, CACNA1A, GATA3, HIVEP1, SYNE1, MYH10, POLR1A, LRP2, ANK1, MUC4, CDH1, APP, FLT1, DNAH8, COL14A1, NOS1, STAT3, MYH7B, GLI3, PRDM10, AKT3, CHD8, FBXW7, ABL2, ACE, PDGFRA, INSR, ERBB2, VWF, TEK, BRCA2, CSMD3, TF, MTOR, RYR2, MYB, RPS6KA2, SMARCA2, KAT6B, SYNE2, PDE4B, NOS3, POLR3A, APOB, RET, HSPG2, PRKDC, NOTCH2, EP300, EPHA4, ACTB, PTEN, CAD, TLR4, FOXA1, CACNA1E, NEB, ESR1, ADCY10, CHD6, SMARCA1, RB1, CENPE, UBC, KMT2C, IGF1R, UTRN, ATR, GRIN2A, TTN, LRRK1, FGFR2, DLG1, ZNF292, UMPS, CHEK2, LCT, TAF1L, MYH7, DICER1, NCOR1, MYH1, TPR, CHD4, NSD1, NOTCH4, ADCY8, ATM, SUPT5H, CREBBP, TAF1, MYO18B, DNAH5, ACTG2, LAMA2, FAT1, NRAS, HERC2, MGAM, MYH4, BRCA1, ATP2A1, DYNC1H1, ERBB3, NFKB1, KDM6A, KDM5B, AKT1, RELN, TP53, FLNB, PTK2, ARID1A, SETD2, EPHB1, LRRK2, MXRA5, SHANK1, PLEC, SIN3A, SMG1, UBR5, MYLK, SHANK2, HUWE1, PCNT, PIKFYVE, EGFR, CPS1, ACTG1, OAS2, JUN, HRAS, TP53BP1, TTC28, AKAP9, MAP3K1, RUNX1, KMT2D, XPO1, MYO10, RAD54B, MUC16, AR, CDK16, CASP8, MCM7, KAT6A, CHD7, TBX3, NOTCH1, ANK2, KDR, HTT, HACE1, ANK3, KMT2A, PTPRF, MAP2K4, HDAC6, HSP90AB1, CECR2, PCSK5, EPHB3, FLNA
Column: 12859_2022_4788_MOESM4_ESM.xls-BRCA-DriverRWH_S

Genes (199): RANBP2, MACF1, SP3, MYCBP2, KDM6A, RIMS2, MKI67, DLG3, KIF16B, APP, CREBBP, MYO3A, MPP1, HUWE1, RBM28, ATN1, COL6A3, SMARCA1, ERBB4, SYNE2, MDN1, DLG1, PRKDC, DKC1, MYLK, MSN, DLG2, PPM1F, LRP1, PIK3CA, TBX3, BRCA2, FBN1, EIF4G3, TTN, ATP1A1, FOXA1, XPO1, PTEN, TAF1, NAV3, INSR, AKAP9, TGFBR1, SMC4, ATM, SIN3A, KPNB1, RYR3, ITGB2, KIF4A, CUBN, ROBO1, NAT10, KIF5A, DLG4, SMC3, RB1, RBBP6, CAD, EGFR, RRM2, PTK2, SPEN, AKT1, ARID1A, SPTA1, XRN1, APOB, H3C2, NUP153, SUPT5H, ACVR1B, ERBB2, RFC1, FN1, DYNC1H1, NF1, XPO5, KMT2C, SMARCC1, HSPA8, ACTG1, ROS1, TP53, PTCH1, TRRAP, KALRN, SMC1A, A2M, KDM5B, SVEP1, CENPE, MAGI3, COL4A1, COL5A1, OTOF, MYH9, PTPRF, NRAS, OBSCN, NASP, AHCTF1, STAG2, SUPT16H, CDH1, DCC, HCFC1, ARAF, SP1, HTT, GATA3, PABPC3, LAMA5, CLTC, RIMS1, HSP90AB1, LRPPRC, TRIO, HDLBP, ATAD2, CNOT1, ACACA, MAGI1, MAGI2, PPM1E, EP300, F5, SMARCC2, CADPS, PAK2, SMC1B, NOTCH2, ERBB3, HSP90AA1, UBR5, MYH8, CADPS2, ITPR3, TOP1, DDX5, IARS1, TPR, POLR2A, CACNA1E, SMARCA2, SMC2, CASK, CHEK2, PRKACA, EBF1, G3BP2, CHD1, RYR2, AR, EIF4A2, SNRNP200, NOTCH1, ACTN2, PPM1B, NOP2, BRCA1, CACNA1B, PIK3R1, UNC5D, FLNA, ITPR2, KMT2D, IGF1R, IGSF1, CACNA1A, MYH4, NEMF, MAP2K4, UTP20, DICER1, ATR, SF3B1, PUS7, ESF1, EEF1A1, GLI3, RUNX1, MYH7, DMD, DMXL1, NCOR1, DIAPH1, DHX9, NUCLEOLIN, MYH6, LRP2, BRAF, ANK2, SMARCA4, STAT3, TARS1, MYH1, SPTAN1
Column: 12859_2022_4788_MOESM4_ESM.xls-BRCA-DriverRWH_H

Genes (199): EGFR, RET, COMP, ASPM, WSCD2, SPHKAP, GATA3, CENPF, LAMA1, NTRK2, CKAP2L, ERBB3, MYH11, RELN, JUN, ABCB11, MAP3K5, NFKB1, SLC4A4, USH2A, PYGM, PRDM10, TNXB, MGAM, HSPA12A, BTNL9, PRSS21, MUC6, GNAS, PIK3CA, NSD1, LIFR, LEPR, OAS2, TLR4, DICER1, EPHA1, DNM1, LMOD1, GRIA1, CPA1, KIAA0408, SEMA3F, DST, IRAK3, AR, APP, AKT1, MKI67, TJP1, MET, DNAH8, CYP26B1, TP53, LRRK2, SCN3A, ERN1, EPS8, KDR, USH1C, JAK3, GAK, FLNA, PDILT, HEXA, ABCB1, EFTUD2, INSRR, PDE1C, HECW1, EPHA5, LCT, FN1, MYLK, KIF14, TMEM132A, NOS1, ERBB2, DLG1, EPHB3, ABCA9, FGFR1, FLNB, HSPA8, ABCA1, SMG1, EPRS1, ROR1, EPHA3, PASK, EPHB2, FASN, TRRAP, MYO6, ABL2, BAIAP2L1, TEK, FGFR2, RYR1, STAB2, ABCC8, SHANK1, COL10A1, POLR3A, DPP6, RPS6KA3, PDGFRB, BRCA1, ESR1, ABCA8, BMX, PPP2CA, PRKD1, CDH1, PTEN, MELK, LRP2, IGSF10, CAD, PIKFYVE, FLT1, ABCB5, TANC1, ACLY, POLR1A, PTCHD1, HRAS, EXO1, TF, PCSK5, BUB1, PLIN4, INSR, ERN2, USP28, MAPK15, ACACB, EPHA7, IFRD1, FAT1, EPHB1, JAK1, ABCB4, MMRN1, COL11A1, ITK, DNAJC10, ABCA10, EPHA6, PGM5, NOTCH1, ECE1, DMD, PRKDC, KIF15, MAP3K1, PRKCB, IGF1R, PCSK2, CD300LG, GLI3, ALB, NOS3, FOXA1, SCN5A, CFTR, GRIK1, ESPL1, MSN, CDC42BPB, CACNG3, APOB, CYP51A1, POLQ, KIF4A, ERBB4, ATM, HSPA2, MUC16, EPHA4, TNS1, HSP90AB1, PCDH9, PTK7, TMEM132C, PAPPA2, TRHDE, MTOR, RHOA, KIFC1, UBC, ALDH1L1, PKHD1L1, MYO3A, GRIA4, ATP1A4, CPS1, PDGFRA, WDR62
Column: 12859_2022_4788_MOESM4_ESM.xls-BRCA-Dawnrank_S

Genes (198): RHOA, POLQ, GRIK2, PCSK2, IGSF10, SUPT16H, RPS5, RPS6, AURKA, DST, LMOD1, PTCHD1, PYGM, SNRNP200, BCAS1, SCARA5, PSMD12, HSP90AB1, PTCHD3, WDR62, MKI67, DMD, HSPA8, HYOU1, LEPR, KLB, TRDN, PES1, BTNL9, PSMC6, KRAS, ESPL1, NOP2, SF3B1, CD300LG, SPINK5, COL1A1, PSMD3, APBA2, MUC16, SMARCA4, STAB2, RAD54L, GRIA4, MATN2, SCN7A, EGFR, HMMR, PGM5, PPAN, MYOC, H2AC15, SPHKAP, SYNM, RYR3, COL11A1, PCDH9, H2BC9, AKAP12, HAT1, F5, ERBB3, MYH11, APOB, ABCA6, H4C13, GRIA3, NAT10, KIFC1, COL4A5, EEF1A1, DPP6, EBF1, TGFBR3, ASPM, RYR2, TNXB, GPD1, PTEN, AKR1C1, BUB1, MYH1, NCAM1, LIFR, ELK1, HS3ST4, MME, GRIA1, PAMR1, POLR2A, LAMA3, MELK, ENPP2, DHX37, DNAH9, CHRDL1, RET, ABCB5, CENPF, KIF14, ABCC12, WSCD2, FOXM1, GATA3, ABCA9, NTRK2, NUP98, PDE1C, GRIK1, ATP1A3, HSPA5, ITIH5, LPL, MYLK, PCNA, SCN3A, PKHD1L1, FBL, MCM3, PAPPA2, UNC5B, NOP56, WAS, PIGR, PABPC3, TRHDE, ADH1C, FOXA1, AKT1, LRP1B, MMRN1, SSRP1, PIK3CA, DDX31, SVEP1, MSH2, RPL12, ABCA8, TBL3, MCM7, TGFBR1, TF, RPL13A, KIAA0408, KIF15, PSMC4, ERBB4, DDX18, RELN, DMGDH, FGFR2, F2, RBM28, FTSJ3, HSPG2, SORBS1, RPL5, H2BC21, H2BC12, COMP, H3C2, CKAP2L, HDAC1, SMAD4, DKC1, CPA1, CDC45, COL10A1, RDH5, CDC20, C4BPA, SLIT2, KIF4A, H4C4, SCN5A, PSMD2, PLIN4, FMO2, SYNPO2, FBN1, ABCA10, COL1A2, PSMC3, SMARCA2, DLGAP5, MCM6, EIF4G1, MAD2L1, RAD21, ALDH1L1, VWF, KIF23, LRP2, MPHOSPH10, EXO1, CDK1, IQGAP3, IGF1R
Column: 12859_2022_4788_MOESM4_ESM.xls-BRCA-Dawnrank_H

Genes (200): TLR4, RALA, SMG1, USH1C, IGSF10, ANK3, KDR, LAMA2, NEB, CACNA1C, FBXW7, FGFR2, DLG1, MYB, ZNF292, SCN7A, MYO16, RUNX1, AKAP13, OBSCN, ANK1, SHANK2, HCFC1, HIVEP1, CTTNBP2, LRP1B, RBMX, BRCA2, AHCTF1, TBX3, FLNA, TTN, LYN, RYR1, SHANK1, NKTR, PLK2, UBE4B, MAP3K5, LAMA3, ZFP64, TYK2, RGPD3, CDH23, FMN2, CACNA1A, CFTR, ZNF208, RB1, LRP2, DSP, HSPB3, RHOA, RELN, JAK2, HSPG2, LRP1, RLF, ATP10B, CR1, BRCA1, ATP10A, HSF1, TPR, RP1, FAT2, ZMYM3, SETDB1, ASXL3, MADD, LOXHD1, CENPE, RAPGEF6, MUC6, ESPL1, CTCF, DNAH3, DNAH9, DNAH8, NCOR1, CPAMD8, RGPD4, NCOA6, MYO5B, AKAP9, RPTOR, HECW1, PDK4, HERC2, HECW2, NSD1, SPEN, OTOF, FAT1, HS6ST1, MACF1, KIF16B, MUC17, FKBP8, CASZ1, PTEN, CDK12, COL14A1, ZC3H13, ITSN2, MYH7B, TP53BP1, ABCA13, TRPM6, GTF3C1, NF1, DMD, NOTCH2, RPGR, UNC5D, HDAC1, ZNF462, MUC5B, RYR2, MYO9A, ROBO2, HUWE1, XPO1, PCDH11X, TJP1, APOB, HECTD4, APOBR, DNAH6, KIF26B, EYS, ERBB2, PPRC1, GLI2, PASK, INSR, SMCHD1, DCHS1, SCN11A, TANC2, USP28, MTOR, DIAPH3, NFKB1, ASH1L, SI, FAT4, HOXA11, DNHD1, ATM, ABCB1, LYST, MAP3K1, UBC, MGAM, ERBB4, VCAN, ERBB3, PEG3, DMXL1, MXRA5, MYH11, SETD2, ASXL2, FANCD2, FN3KRP, TP53, CDC42BPB, GRID1, PLXNA4, MYH7, PCDH19, CDH1, PTPRB, LAMA5, LAMA1, ARHGAP29, USP9X, PIK3CA, CACNA1E, TRRAP, AMPH, UBR5, SHROOM2, USH2A, ARID1A, COL5A1, GRIN2A, CAD, KIF1B, USP34, CREBBP, ATN1, KIF4A, NHS, DOCK4, ANK2, PCNT, CACNA1D, PRKDC
Column: 12859_2022_4788_MOESM4_ESM.xls-BRCA-Subdyquency_S

Paper: PMC9281118 (part 2 of 3)
